Paper: PMC8495284
Gene lists read by software from the paper's tables and supplementary files (Rummagene). Names were converted to human gene symbols, whatever the organism studied; row order is not kept.

Column: CAM4-10-6590-s011.xlsx-Sheet1-Table_S1_An_immune_gene_set_from_ImmPort_database
Caption: and Analysis Portal (ImmPort; https://immport.niaid.nih.gov), 14 containing a total of 1534 human IRGs (Table **S1**)  TABLE S1  Click here for additional data file
Genes (1004): ACKR1 ACKR3 ACVR1B ACVR1C ACVR2A ACVR2B ACVRL1 ADA2 ADCYAP1R1 ADIPOQ ADIPOR1 ADIPOR2 ADM ADM2 ADRB1 ADRB2 ADRM1 AGRP AGT AGTR1 AGTR2 AIMP1 AKT1 AKT2 AKT3 AMBN AMELX AMH AMHR2 ANGPT1 ANGPT4 ANGPTL1 ANGPTL2 ANGPTL3 ANGPTL4 ANGPTL5 ANGPTL6 ANGPTL7 AP3B1 APLN APLNR AR ARAF AREG ARTN AVP AVPR1A AVPR1B AVPR2 AZGP1 AZU1 B2M BCL10 BDNF BID BLNK BMP1 BMP10 BMP15 BMP2 BMP3 BMP4 BMP5 BMP6 BMP7 BMP8A BMP8B BMPR1A BMPR1B BMPR2 BRAF BRD8 BTC BTK C3 C3AR1 C5 C5AR1 C5AR2 CALCA CALCB CALCR CALCRL CALR CAMP CANX CARD11 CASP3 CAT CBL CBLB CBLC CCK CCL1 CCL11 CCL13 CCL14 CCL15 CCL16 CCL17 CCL18 CCL19 CCL2 CCL20 CCL21 CCL22 CCL23 CCL24 CCL25 CCL26 CCL27 CCL28 CCL3 CCL3L3 CCL4 CCL4L1 CCL5 CCL7 CCL8 CCN1 CCN2 CCR1 CCR10 CCR3 CCR4 CCR5 CCR6 CCR7 CCR8 CCR9 CCRL2 CD19 CD1A CD1B CD1C CD1D CD1E CD209 CD22 CD244 CD247 CD28 CD320 CD3D CD3E CD3G CD4 CD40 CD40LG CD48 CD70 CD72 CD74 CD79A CD79B CD81 CD8A CD8B CDC42 CDK4 CDNF CER1 CGA CGB2 CHGA CHGB CHP2 CHUK CIITA CKLF CLCF1 CLEC11A CLEC4M CMA1 CMKLR1 CMTM1 CMTM2 CMTM3 CMTM4 CMTM5 CMTM6 CMTM7 CMTM8 CNTF CNTFR CORT CR2 CREB1 CRH CRHR1 CRHR2 CRIM1 CRIPTO CRIPTO3 CRLF1 CRLF2 CRLF3 CSF1 CSF1R CSF2 CSF2RA CSF2RB CSF3 CSF3R CSH1 CSHL1 CSPG5 CTF1 CTLA4 CTSB CTSE CTSG CTSL CTSS CX3CL1 CX3CR1 CXCL1 CXCL10 CXCL11 CXCL12 CXCL13 CXCL14 CXCL16 CXCL17 CXCL2 CXCL3 CXCL5 CXCL6 CXCL8 CXCL9 CXCR2 CXCR3 CXCR4 CXCR5 CXCR6 CYSLTR1 CYSLTR2 DEFA1 DEFA3 DEFA5 DEFB1 DEFB104A DKK1 EBI3 ECPAS EDN1 EDN2 EDN3 EDNRA EDNRB EGF EGFR ENG EPGN EPO EPOR ERAP1 ERAP2 EREG ESM1 ESR1 ESR2 ESRRA ESRRB ESRRG FAM3B FAM3C FAM3D FAS FASLG FCER1G FCGR2B FCGR3A FCGR3B FCGRT FGF1 FGF10 FGF11 FGF12 FGF13 FGF14 FGF16 FGF17 FGF18 FGF19 FGF2 FGF20 FGF21 FGF22 FGF23 FGF3 FGF4 FGF5 FGF6 FGF7 FGF8 FGF9 FGFR1 FGFR2 FGFR3 FGFR4 FGFRL1 FIGNL2 FLT1 FLT3 FLT3LG FLT4 FOS FPR1 FPR2 FSHB FSHR FYN GAL GALP GALR2 GALR3 GAST GCG GCGR GDF1 GDF10 GDF11 GDF15 GDF2 GDF3 GDF5 GDF6 GDF7 GDF9 GDNF GH1 GH2 GHR GHRH GHRHR GHRL GHSR GIP GIPR GKN1 GLP1R GLP2R GMFB GMFG GNRH1 GNRH2 GNRHR GPER1 GPHA2 GPHB5 GPI GPR17 GPR32 GPR33 GRAP2 GRB2 GREM1 GREM2 GRN GRP GSK3B GUCA2A GZMB HAMP HBEGF HCST HDGF HDGFL3 HFE HGF HLA-A HLA-B HLA-C HLA-DMA HLA-DMB HLA-DOA HLA-DOB HLA-DPA1 HLA-DPB1 HLA-DQA1 HLA-DQA2 HLA-DQB1 HLA-DRA HLA-DRB1 HLA-DRB3 HLA-DRB4 HLA-DRB5 HLA-E HLA-F HLA-G HNF4A HNF4G HRAS HSP90AA1 HSP90AB1 HSPA1B HSPA1L HSPA2 HSPA4 HSPA5 HSPA6 HSPA8 HTN3 HTR3A HTR3B HTR3C HTR3D HTR3E IAPP ICAM1 ICAM2 ICOS IFI30 IFITM1 IFNA10 IFNA13 IFNA14 IFNA16 IFNA17 IFNA2 IFNA21 IFNA4 IFNA5 IFNA6 IFNA7 IFNA8 IFNAR1 IFNAR2 IFNB1 IFNE IFNG IFNGR1 IFNGR2 IFNK IFNL1 IFNL2 IFNL3 IFNLR1 IFNW1 IGF1 IGF1R IGF2 IGF2R IKBKB IKBKG IL10 IL10RA IL10RB IL11 IL11RA IL12A IL12B IL12RB1 IL12RB2 IL13 IL13RA1 IL13RA2 IL15 IL15RA IL16 IL17A IL17B IL17C IL17D IL17F IL17RA IL17RB IL17RC IL17RD IL17RE IL18 IL18R1 IL18RAP IL19 IL1A IL1B IL1R1 IL1R2 IL1RAP IL1RN IL2 IL20 IL20RA IL20RB IL21 IL21R IL22 IL22RA1 IL22RA2 IL23A IL23R IL24 IL25 IL26 IL27 IL27RA IL2RA IL2RB IL2RG IL3 IL31 IL31RA IL32 IL33 IL33R IL34 IL36A IL36B IL36G IL36R IL36RN IL37 IL38 IL3RA IL4 IL4R IL5 IL5RA IL6 IL6R IL6ST IL7 IL7R IL9 IL9R INHA INHBA INHBB INHBC INHBE INPP5D INS INSL3 INSL4 INSL5 INSL6 INSR ITGAL ITGB2 ITK JAG1 JAG2 JUN KDR KIR2DL1 KIR2DL2 KIR2DL3 KIR2DL4 KIR2DL5A KIR2DS1 KIR2DS3 KIR2DS4 KIR2DS5 KIR3DL1 KIR3DL2 KIR3DL3 KITLG KL KLRC1 KLRC2 KLRC3 KLRC4 KLRD1 KLRK1 KRAS LACRT LAT LCK LCP2 LECT2 LEFTY1 LEFTY2 LEP LEPR LGMN LGR4 LGR5 LGR6 LHB LHCGR LIF LIFR LILRB3 LRSAM1 LTA LTB LTB4R LTB4R2 LTBP1 LTBP2 LTBP3 LTBP4 LTBR LYN MALT1 MANF MAP2K1 MAP2K2 MAP3K14 MAP3K8 MAPK1 MAPK3 MC1R MC2R MC3R MC4R MCHR1 MCHR2 MDK MET MIA MICA MICB MIF MLN MLNR MPL MR1 MSTN MTNR1A MTNR1B MYDGF NAMPT NCK1 NCK2 NCR1 NCR2 NCR3 NDP NENF NFAT5 NFATC1 NFATC2 NFATC3 NFATC4 NFKB1 NFKBIA NFKBIB NFKBIE NFYA NFYB NFYC NGF NGFR NMB NMBR NODAL NPFF NPPA NPPB NPPC NPR1 NPR3 NPY NR0B1 NR0B2 NR1D1 NR1D2 NR1H2 NR1H3 NR1H4 NR1I2 NR1I3 NR2C1 NR2C2 NR2E1 NR2E3 NR2F1 NR2F2 NR2F6 NR3C1 NR3C2 NR4A1 NR4A2 NR4A3 NR5A1 NR5A2 NR6A1 NRAS NRG1 NRG2 NRG3 NRG4 NRP1 NRP2 NRTN NTF3 NTF4 NTS NUDT6 OGFR OGN OPRD1 OPRK1 OPRL1 OPRM1 OSGIN1 OSM OSMR OSTN OXT OXTR PAK1 PAK2 PAK3 PAK4 PAK5 PAK6 PDCD1 PDGFA PDGFB PDGFC PDGFD PDGFRA PDGFRB PDGFRL PDIA2 PDIA3 PDK1 PDYN PENK PF4 PF4V1 PGF PGR PGRMC2 PIK3CA PIK3CB PIK3CD PIK3CG PIK3R1 PIK3R2 PIK3R3 PIK3R5 PLAU PLAUR PLCG1 PLCG2 PLXNA1 PLXNA2 PLXNA3 PLXNA4 PLXNB1 PLXNB2 PLXNB3 PLXNC1 PLXND1 PMCH PNOC POMC PPARA PPARD PPARG PPBP PPP3CA PPP3CB PPP3CC PPP3R1 PPP3R2 PPY PRF1 PRKCA PRKCB PRKCG PRKCQ PRL PRLH PRLHR PRLR PROCR PROK1 PROK2 PSMB8 PSMC1 PSMC2 PSMC3 PSMC4 PSMC5 PSMC6 PSMD1 PSMD10 PSMD11 PSMD13 PSMD14 PSMD2 PSMD3 PSMD4 PSMD5 PSMD6 PSMD7 PSMD8 PSME1 PSME2 PSME3 PSPN PTAFR PTGDR PTGDR2 PTGDS PTGER1 PTGER2 PTGER3 PTGER4 PTGFR PTH PTH1R PTH2 PTH2R PTHLH PTK2B PTN PTPN11 PTPN6 PTPRC PYY QRFP RABEP1 RABEP2 RAC1 RAC2 RAC3 RAET1E RAET1G RAET1L RAF1 RARA RARB RARG RASGRP1 RASGRP3 REG1A RELA RELB RETN RETNLB RFX5 RFXANK RFXAP RHOA RLN1 RLN2 RLN3 RNASE2 ROBO1 ROBO2 ROBO3 RORA RORB RORC RXFP1 RXFP2 RXFP3 RXRA RXRB RXRG S100A6 S1PR1 S1PR2 SAA1 SBDS SCG2 SCGB3A1 SCT SCTR SDC1 SDC2 SDC3 SDC4 SECTM1 SEMA3A SEMA3B SEMA3C SEMA3D SEMA3E SEMA3F SEMA3G SEMA4A SEMA4B SEMA4C SEMA4D SEMA4F SEMA4G SEMA5A SEMA5B SEMA6A SEMA6B SEMA6C SEMA6D SEMA7A SH2D1A SH2D1B SH3BP2 SHC1 SHC2 SHC3 SHC4 SLC10A2 SLIT1 SLIT2 SLURP1 SORT1 SOS1 SOS2 SPP1 SST SSTR1 SSTR2 SSTR5 STC1 STC2 SYK TAC1 TACR1 TAP1 TAP2 TAPBP TAPBPL TEC TEK TG TGFA TGFB1 TGFB2 TGFB3 TGFBR1 TGFBR2 TGFBR3 THBS1 THPO THRA THRB TIE1 TNC TNF TNFRSF10A TNFRSF10B TNFRSF10C TNFRSF10D TNFRSF11A TNFRSF11B TNFRSF12A TNFRSF13B TNFRSF13C TNFRSF14 TNFRSF17 TNFRSF18 TNFRSF19 TNFRSF1A TNFRSF1B TNFRSF21 TNFRSF25 TNFRSF4 TNFRSF6B TNFRSF8 TNFRSF9 TNFSF10 TNFSF11 TNFSF12 TNFSF13 TNFSF13B TNFSF14 TNFSF15 TNFSF18 TNFSF4 TNFSF8 TNFSF9 TOR2A TRH TRHR TRPC4AP TSHB TSHR TSLP TUBB3 TXLNA TYMP TYROBP UBR1 UBXN1 UCN UCN2 UCN3 ULBP1 ULBP2 ULBP3 UTS2 UTS2B VAV1 VAV2 VAV3 VDR VEGFA VEGFB VEGFC VEGFD VGF VIP VIPR1 VIPR2 XCL1 XCL2 XCR1 ZAP70

Column: CAM4-10-6590-s003.docx-0-Gene
Caption: (FGF23), and C‐X‐C motif chemokine ligand 13 (CXCL13). Detailed information is shown in Table **S5**  TABLE S5  Click here for additional data file
Genes (8): CXCL13 FGF23 GAL IFNE MDK NPR3 NTF4 PTGER1

Column: CAM4-10-6590-s013.docx-0-Gene_symbol
Caption: 79 upregulated and 8 downregulated genes (Figure 3B,D). Detailed information is shown in Table **S4**  TABLE S4  Click here for additional data file
Genes (87): ACVR1C ADRB1 ANGPTL1 ANGPTL3 ANGPTL7 ARTN AVP BMP3 BMP5 BMP7 BMPR1B C5 CALCA CBLC CCK CCL11 CCL19 CCL21 CGA CHGB CR2 CRH CRHR1 CRIPTO CSPG5 CXCL13 CXCL5 CYSLTR2 DEFB1 ESRRB FAM3B FGF10 FGF16 FGF19 FGF23 FGF7 FGF9 FSHR GAL GALP GCG GCGR GDNF GREM1 GREM2 GRP HTR3B IFNE IGF2 IL11 IL12B IL20 IL20RA INHA LEFTY1 LEFTY2 LHCGR MDK MIA MTNR1A NDP NPPB NPPC NPR3 NPY NR0B1 NR0B2 NR5A1 NTF4 OGN OPRK1 PAK6 PDGFRA PPY PRLR PTGDS PTGER1 PYY RAET1L REG1A RORB SCG2 SEMA3E SLIT2 SSTR5 TAC1 THPO
